Paper: PMC7279445
Source: Rummagene, which extracts columns of genes from supplementary tables. Genes are given as human symbols even where the study used another organism, and not in the table's order.

Column: ijms-21-03702.nxml--Kinesin_Type
Caption: number of proteins have been found to be anchored or harbored around the manchette (**Table 4**)  List of proteins known to localize to the manchette and their interacting partners confirmed by immunoprecipitation (IP), co-immunoprecipitation (co-IP), yeast two-hybrid (Y2H) screen, microtubule binding assay (MBA), tubulin-binding assay (TBA) and/or IPA database (affinity chromatography, co-IP, anti-bait co-IP, enzyme activity assay, in situ proximity ligation assay, IP, liquid chromatography mass spectrometry, pulldown assay, tandem affinity purification, Western blotting, and yeast two-hybrid screen). Species were limited to human, mouse, and ratACTINARP1CALMODULINCBE1CCDC42CCDC181CDC42CLIP-170CNTROBCOPS5DYNEINFAM46CFUGCNFGMAP210GSTO2HOOK1HOOK2HOOK3IFT20IFT27IFT88IFT172IQCGKATNAL2KATNB1KIF3AKIF3BKIF17BKIF5CKIF27KLC3KRT5LIS1LRGUK1MGCRABGAPMEIG1MNS1MORN3MYRIPMYOSINNESPRIN1ODF1PACRGPFN3PFN4PSMC3RAB3ARAB10RANBP17RAB27RIMBP3RNF19ASEPT12SNAPINSPAG6SPAG16SPAG17SPATIALSPEF2SPEM1STK33STK36SUN3SUN4TMCO5Aα/β-TUBULINδ-TUBULINε-TUBULINγ-TUBULINUBQLN1WBP2New Proteins Detected by IPA SoftwareAPCBSGEGFRGPX4GSK3BHSP70HSP90KATNA1LAMINB1MAP3K11UBE2VCP
Genes (5): KIF3A KLC3 KIF17 KIF5C KIFC1

Column: ijms-21-03702.nxml--Protein
Genes (69): KIF27 HOOK2 KATNB1 KATNA1 BSG DRC9 TENT5C PACRG PFN3 KIF17 RAB10 KIF3A PSMC3 KIF5C GSTO2 PFN4 UBA7 GPX4 TBATA STK36 EGFR APC RNF19A SPAG17 SPEF2 MAP3K11 MORN3 IFT172 IFT88 NR6A1 CCDC42 SUN3 UBQLN1 CCDC181 SNAPIN KATNAL2 HSPA1A MYRIP IFT20 CLIP1 GSK3B ODF1 SPAG4 IFT27 SEPTIN12 SPAG16 MEIG1 SPEM1 KIF3B KRT5 TRIP11 COPS5 HOOK1 SPAG6 CNTROB HOOK3 STK33 WBP2 KLC3 RANBP17 RIMBP3 VCP CDC42 MNS1 RAB27A PAFAH1B1 RAB3A SPMIP6 TMCO5A
